Gene lists read by software from the paper's tables and supplementary files (Rummagene). Names were converted to human gene symbols, whatever the organism studied; row order is not kept.

Genes (8): GLMN ACVR2A PRELID1 CKLF IL12A FYN CCL20 CD7
Column: ott-13-8125.nxml--Gene
Caption: Figure 2A and B. The 8-IPSHCC signature was established using multivariable Cox regression analysis (**Table 3**)  Information of 8 Characteristic GenesCKLFIL12ACCL20PRELID1FYNGLMNACVR2ACD7

Paper: PMC7439501
